Gene lists read by software from the paper's tables and supplementary files (Rummagene). Names were converted to human gene symbols, whatever the organism studied; row order is not kept.

Genes (209): CTSW, ITM2A, TENT5C, ATP8B2, CD7, SH2D1A, SPRY1, SKAP1, CDK14, IL18RAP, CCDC102A, RHOH, CD160, SIRPG, GNLY, IFNLR1, JCHAIN, PIM2, GRAP2, CCR4, CD70, BCL2, SSPN, EBF1, TMEM14A, ALPL, DRC2, LAMA5, SPIB, PRKCQ, TRAT1, STRBP, NT5E, NCALD, KLRG1, ITK, AXIN2, E2F5, LTB, CXCR5, NCR3, TSPAN13, MAGEE1, SPOCK2, STAT4, MGAT3, TARP, DENND5B, MS4A1, BACH2, OCIAD2, SEL1L3, SH2D1B, OSBPL10, IL7R, HOPX, CD226, BCAS4, ID3, CD79A, LBH, CD3E, TGFBR3, ABLIM1, CLIC3, GZMM, ADGRG1, SEMA4F, PPP1R16B, CCND2, CD24, TNFRSF13C, SYNE2, BEX2, JAM3, TNFRSF17, RRAS2, TPD52, SLC38A1, GNG7, PDLIM1, RALGPS2, TC2N, RUBCNL, TSPAN5, S1PR5, PIK3C2B, GZMK, TNFRSF25, CLC, ETS1, LAX1, CD8A, CST7, TXK, P2RY10, ADGRG5, CD19, SLAMF1, S1PR1, BLK, KCNG1, PRF1, LIME1, BTLA, VPREB3, TRABD2A, RADX, PVRIG, TNFRSF13B, CD3D, FCER2, EEIG1, PLEKHF1, PTPN4, KLRB1, MYBL1, CD79B, INPP4B, TMEM204, CD247, PTPRCAP, SLC2A1, FGFBP2, PCED1B, CD69, TRIB2, DHRS3, LTA, RAB30, VSIG1, CD72, CD40LG, CARD11, MATK, CD22, WEE1, TLR10, IL18R1, PLCG1, POU2AF1, CD27, CD5, CNTNAP2, CCR7, SOCS2, PKIA, SBK1, PRKCH, RASGRP1, IL32, PASK, FCMR, HLA-DOB, LEF1, FCRLA, IGLL1, TRAF5, AUTS2, THEMIS, LPAR5, TCL1A, GZMA, ILDR1, PTPRK, PRDM8, KIF5C, IFNG, CD3G, CD96, SAMD3, GZMB, GZMH, KLRD1, SYTL2, STAP1, ZNF683, EOMES, TLE1, PI16, SLAMF6, PYHIN1, IL2RB, PTGDS, NSG1, HBA2, COBLL1, HRK, FCRL2, KLRF1, LRFN3, ALDH5A1, ADTRP, CCL5, CD6, NELL2, RORA, BIN1, MAL, LAT, NIBAN3, BANK1, BCL11B, BEND5, HBB, CD2, RASGRP3, LRATD2, DMWD
Column: aging-12-103859-s001..xlsx-Supplementary-Unnamed_1
Caption: while the orange module contains 98 genes. All of these genes were showed in **Supplementary Table 1**

Paper: PMC7732301
